Paper: PMC2902272
Gene lists read by software from the paper's tables and supplementary files (Rummagene). Names were converted to human gene symbols, whatever the organism studied; row order is not kept.

Column: v1.xml-Table_1-Unnamed_0
Genes (18): A2M, CA9, CD34, EDNRB, ENPP2, EPAS1, FGD5, HPRT1, LDB2, PALMD, PECAM1, PLPP3, RGS5, RPL13A, SDHA, SPRY1, SYNPO, TMTC1
